Paper: PMC10273903
Gene lists read by software from the paper's tables and supplementary files (Rummagene). Names were converted to human gene symbols, whatever the organism studied; row order is not kept.

Column: aha-0146-0245.nxml--Gene
Caption: customized panel (Oncomine Focus Assay panel − 52 genes) including BRAF, KRAS, NRAS, PIK3CA, MAP2K**1**  Summary of the molecular findings on blood, skin, and renal biopsiesBRAFIDH2NRASDNMT3AASXL1
Genes (5): ASXL1, BRAF, DNMT3A, IDH2, NRAS
